Source: Rummagene, which extracts columns of genes from supplementary tables. Genes are given as human symbols even where the study used another organism, and not in the table's order.

Genes (13): AMBP CCR4 CNOT1 CNOT2 CNOT3 CNOT4 DCP2 EDC3 LSM1 LSM4 PAN2 PAN3 XRN1
Column: v1.xml-Table_1-Protein

Paper: PMC2680509
